Paper: PMC12727681
Gene lists read by software from the paper's tables and supplementary files (Rummagene). Names were converted to human gene symbols, whatever the organism studied; row order is not kept.

Column: mmc1.pdf-8-PPM1D; mmc2.pdf-38-PPM1D
Genes (34): KLLN, RNF19B, PLK3, MIS12, RRM2B, CDKN1A, BIRC3, FAS, SLC52A1, SESN1, INKA2, BTG2, GPR87, ATF3, TP53INP1, MDM2, P2RY11, PSTPIP2, NPIPA7, FBXO22, GASK1B, EDA2R, ALAS1, POLH, NOTCH1, TIGAR, RPL21, SESN2, GREB1, GRIN2C, PLK2, ASXL1, LYRM2, C1orf198

Column: mmc1.pdf-9-CDH10; mmc2.pdf-39-CDH10
Genes (8): TRIM22, TMEM51, EFNB1, ATXN7L2, ANKRD33B, CSNK1D, ACER2, GNB3

Column: mmc1.pdf-10-BTG2; mmc2.pdf-40-BTG2
Genes (34): GPR87, FAS, NOTCH1, EFNB1, ACER2, BBC3, RBMXL1, LRATD2, POLH, H4C12, FREM2, SUSD6, RNF8, RRM2B, PSRC1, MIS12, PLK3, INKA2, LYRM2, MDM2, CDKN1A, ASXL1, TIGAR, SESN1, C1orf198, ATF3, PPM1D, SESN2, ALAS1, GRIN2C, EDA2R, GASK1B, TP53INP1, GREB1

Column: mmc1.pdf-11-BTG2; mmc2.pdf-41-BTG2
Genes (10): TMED7, RPL36A-HNRNPH2, CDKN1A, MIB1, USP22, GDF1, MIS12, RBMXL1, BBC3, ATP5MF
